Paper: PMC12370277
Source: Rummagene, which extracts columns of genes from supplementary tables. Genes are given as human symbols even where the study used another organism, and not in the table's order.

Column: NIHMS2101420-supplement-Supplementary_Appendix.pdf-1-Unnamed_1
Genes (17): TNFRSF4, CEACAM8, PTPRC, CD14, CD27, IL7R, CD4, ENTPD1, CD69, CD38, IL3RA, CD28, NCAM1, TIGIT, CD19, HAVCR2, CCR7
